Paper: PMC12183228
Gene lists read by software from the paper's tables and supplementary files (Rummagene). Names were converted to human gene symbols, whatever the organism studied; row order is not kept.

Column: DataSheet1.docx-2-Gene
Genes (18): ADIPOQ, GATA4, NOTCH4, FABP6, DLL4, MMP2, ABCG5, ACOD1, LEP, PPARG, MAPK15, MMP23B, PPARA, GATA5, VEGFA, HEY1, IL1B, IL6
